Gene lists read by software from the paper's tables and supplementary files (Rummagene). Names were converted to human gene symbols, whatever the organism studied; row order is not kept.

Genes (5): ACD, ELANE, HP, SCD, TSPYL2
Column: dermatopathology-12-00023.nxml-Table_1-Cont_Disease

Paper: PMC12372016
